Gene lists read by software from the paper's tables and supplementary files (Rummagene). Names were converted to human gene symbols, whatever the organism studied; row order is not kept.

Genes (9): CD180 IL1B MAPK8IP3 PELI1 IFNB1 IFNG MAP4K4 TLR2 REL
Column: v1.xml-Table_1-Gene

Paper: PMC3092007
